Paper: PMC10229598
Source: Rummagene, which extracts columns of genes from supplementary tables. Genes are given as human symbols even where the study used another organism, and not in the table's order.

Column: 41467_2023_38800_MOESM4_ESM.xlsx-Supplementary_Data_4-Unnamed_7
Caption: participants from FHS, Women’s Health Initiative [WHI], Jackson Heart Study [JHS], FENLAND, TwinsUK, including **2**  Supplementary Data 2-14
Genes (226): A4GALT ABCA7 ABCC1 ABCC2 ABCC4 ABCG2 ABCG8 ABO ACAD8 ACADL ACADM ACADS ACE ACSM2A ACSM2B ACY3 ADA ADH1A ADH1B AFMID AGA AGXT2 ALDH1A2 ALDH1L1 ALMS1 AOC1 ARG1 ARID5B ARSA ASIC5 ASPG ATP10D BST1 BUD13 C4orf33 CASP9 CCT6A CD83 CDA CDK12 CERS4 CETP CFAP251 CHMP1A CNDP2 COXFA4L3 CPS1 CPT1A CPT2 CTH CYP2C8 CYP4A11 CYP4V2 D2HGDH DDC DMGDH DNAJA4 DNAJC16 DOCK6 DOCK7 DOLPP1 DPEP1 DPYD ECHS1 ELOVL2 ELP2 ENOSF1 ENPEP ETFA ETFDH F12 FAAH FADS1 FADS2 FBXL20 FEN1 FMO3 FOLH1 FUT2 GATM GBA3 GCDH GCH1 GCKR GGT1 GMPR GOT2 GRK6 GTF2H1 HAL HAO2 HBQ1 HERC6 HNF1A HPS1 HSD17B14 HSPA8 HYKK IVD JPT1 KLKB1 KMO KYAT1 KYAT3 LACTB LHPP MAGOH MAPK12 MAU2 MBOAT7 MCCC1 MED23 MGAM MYRF NAALAD2 NAT16 NAT2 NAT8 NBPF3 NFRKB NIPAL1 NIPSNAP3B NOP53 NPL NQO2 NRK NT5C3A NTAN1 NUP188 OPLAH P4HA2 PAH PAOX PECR PHF21A PHGDH PHYHD1 PKD1L2 PKD2L1 PKNOX1 PLA2G15 PLCG2 PM20D2 POC1A PPDPF PPDPFL PPID PRODH2 PSPH PTER PTRH1 PYCR3 PYROXD2 RAB3GAP1 RRN3 SARDH SAT2 SCARB1 SCO2 SERPINA7 SGF29 SH2B3 SLC10A2 SLC13A1 SLC13A3 SLC16A10 SLC16A9 SLC17A1 SLC17A3 SLC1A3 SLC1A4 SLC22A1 SLC22A10 SLC22A16 SLC22A24 SLC22A4 SLC22A5 SLC25A45 SLC28A1 SLC2A9 SLC36A2 SLC5A10 SLC6A12 SLC6A13 SLC6A20 SLC7A11 SLC7A5 SLC7A6 SLC7A6OS SLC7A9 SLCO1B1 SNRPD3 SNX17 SPATC1 SPRYD4 STAMBP SULT1A1 SULT2A1 SUSD2 TBC1D13 TESK2 THEM4 TKT TM6SF2 TMC4 TMEM229B TMEM258 TMEM268 TMEM86B TMPRSS11E TRABD2B TREH TRIM58 TSPAN18 TXNDC16 UGT1A6 UGT1A9 UGT2B15 UGT3A1 UMPS UNC119B UNC93A UPB1 VNN1 ZNF789 ZPR1

Column: 41467_2023_38800_MOESM4_ESM.xlsx-Supplementary_Data_5-Unnamed_7
Caption: participants from FHS, Women’s Health Initiative [WHI], Jackson Heart Study [JHS], FENLAND, TwinsUK, including **2**  Supplementary Data 2-14
Genes (929): A4GALT ABCA7 ABCC1 ABCC2 ABCC4 ABCG2 ABCG8 ABHD12B ABHD17B ABHD2 ABO ACAD8 ACADL ACADM ACADS ACBD6 ACE ACER1 ACOT2 ACOT4 ACSF3 ACSL1 ACSM2A ACSM2B ACY3 ADA ADAD1 ADAM10 ADAM12 ADAMTSL1 ADARB1 ADGRD1 ADH1A ADH1B AFF2 AFF3 AFMID AGA AGAP1 AGBL4 AGPAT4 AGXT2 AHDC1 AHNAK AK8 AKR1C4 ALDH1A2 ALDH1L1 ALDH4A1 ALDH7A1 ALK ALKBH1 ALMS1 AMBN ANK2 ANKFN1 ANKRD31 ANKRD62 ANKS1B ANPEP AOC1 AP1B1 APBB2 APOE ARAP2 ARFIP1 ARG1 ARHGAP24 ARHGAP36 ARHGEF3 ARID2 ARID5B ARK2C ARSA ARSD ASB13 ASB15 ASB2 ASCC1 ASIC5 ASMTL ASPG ATF7IP2 ATP10B ATP10D ATP2B3 ATP8A1 ATP8B4 ATP9A ATXN1 AZIN1 B3GLCT BAZ2A BCHE BLK BLM BNIP3L BRINP3 BST1 BTBD7 BTC BTN1A1 BUD13 C2CD2 C4orf33 C5AR1 C8orf89 C9orf40 CA10 CACNA1D CACNA2D1 CACNA2D3 CACNA2D4 CACNB2 CACNG6 CALN1 CAMK1D CAMK4 CAND2 CAPN1 CARD6 CARHSP1 CASP9 CAV3 CBX3 CC2D2A CCBE1 CCDC170 CCDC171 CCDC175 CCDC178 CCSER1 CCT6A CD83 CDA CDH12 CDH13 CDH18 CDH20 CDH22 CDH26 CDH9 CDIP1 CDK12 CDK19 CDKAL1 CEACAM3 CEP112 CERS4 CERS6 CETN2 CETP CFAP251 CFAP299 CFAP58 CFAP61 CFH CHCHD3 CHD7 CHMP1A CHST11 CHURC1-FNTB CIROZ CIT CLCN4 CLCN5 CLDN1 CLEC12A CLIC4 CLMB CLSTN2 CMTM7 CNDP2 CNGB3 CNOT6 CNTN4 CNTNAP2 CNTNAP5 COL15A1 COL18A1 COL27A1 COL4A4 COL5A1 COMMD10 COMT COP1 COQ2 COXFA4L3 CPAMD8 CPN1 CPNE4 CPS1 CPT1A CPT2 CPVL CRACR2A CRADD CRISPLD1 CRYBG2 CSMD1 CSNK1G2 CSTPP1 CTH CTNNA2 CTNNA3 CUX1 CYP2B6 CYP2C8 CYP2C9 CYP4A11 CYP4V2 D2HGDH DAB1 DAB2 DCAF6 DCC DCX DCXR DDC DEAF1 DEFB125 DEGS2 DEMA1 DENND1A DEPDC4 DET1 DGKB DGLUCY DHCR24 DHRSX DHX15 DKK3 DLG2 DLGAP1 DLGAP2 DMD DMGDH DNAH11 DNAH7 DNAI4 DNAJA4 DNAJC16 DNM3 DOCK11 DOCK6 DOCK7 DOCK8 DOCK9 DOK5 DOK6 DOLPP1 DOP1B DPEP1 DPH7 DPP10 DPP6 DPYD DPYSL2 DTNA DVL2 DYM ECHS1 ECI2 EDAR EDIL3 EIF1AX EIF2S3B ELAPOR2 ELL ELN ELOVL2 ELP2 ENOSF1 ENOX1 ENPEP ENTPD4 ERAP1 ERCC8 ERG ERGIC1 ERICH3 ESR2 ESRRG ETFA ETFDH EVA1A EXD3 EXOC3L4 EXOC4 EXT1 F12 FAAH FAAH2 FADS1 FADS2 FAF1 FAM163A FAM170A FAR1 FARP1 FBN1 FBXL20 FBXO16 FBXO34 FBXW7 FBXW9 FCGR2A FEN1 FER FHOD3 FMN1 FMO3 FOCAD FOLH1 FOXO1 FOXP2 FPGT-TNNI3K FPR1 FRMD6 FRMPD4 FSTL5 FTO FUT2 GABPB2 GABRA2 GABRB1 GABRG3 GAK GALNT10 GALNT12 GALNT14 GALNTL6 GATM GBA3 GC GCDH GCH1 GCKR GDE1 GEMIN6 GGT1 GHR GIGYF1 GIGYF2 GLB1L GLI2 GLS2 GMPR GNA13 GORAB GOT2 GPC5 GPR139 GPR158 GRID1 GRIK3 GRIN2A GRIP1 GRK6 GRM4 GTF2H1 HAAO HACD2 HACE1 HAL HAO2 HBQ1 HDAC10 HDAC6 HDAC9 HEATR1 HEATR4 HECW1 HERC1 HERC6 HIP1 HIPK2 HK1 HMBOX1 HMGB1 HNF1A HPS1 HS1BP3 HSD17B14 HSPA8 HYDIN HYKK IBTK ID2 IFITM2 IFNL1 IGF1 IGF1R IL1RAPL1 IL2RB IL5RA IMMP2L INO80 INPP4B INTS7 IP6K1 IQCE IQSEC1 IRAK2 ITCH ITGA8 ITGB2 ITIH6 ITPR2 IVD JAKMIP1 JPT1 KCNIP1 KCNIP4 KCNQ1 KCNQ5 KCTD8 KDM2A KDM4C KDM6A KIAA0825 KIAA1217 KIDINS220 KIF21B KIF26B KIF6 KLF13 KLKB1 KMO KSR2 KYAT1 KYAT3 KYNU LACTB LAMA5 LCTL LDAH LDB1 LDB2 LDLRAD3 LHPP LONP2 LRAT LRCH2 LRCH3 LRGUK LRPPRC LRRC7 LRRIQ3 LRRK1 LRRTM4 LSM3 MACC1 MACROD2 MAD1L1 MAGOH MAP1LC3B MAP3K1 MAPK12 MAPK9 MAU2 MBOAT7 MCCC1 MCF2 MCHR2 MCM6 MDGA2 ME1 MED1 MED13L MED23 MEGF6 MEI4 METTL6 MGAM MGAT4C MGMT MGST2 MICAL3 MICALL2 MINPP1 MKLN1 MLKL MLLT1 MLXIPL MME MMP16 MMP26 MOCOS MOXD1 MRPL45 MSH4 MSL2 MTHFD2L MYDGF MYH11 MYLK4 MYO1D MYO1E MYO3B MYRF MYT1L MZB1 NAALAD2 NADSYN1 NALF1 NAT16 NAT2 NAT8 NAV3 NBAS NBPF3 NCAM1 NCAM2 NCOA1 NCS1 NDRG2 NDUFS1 NECTIN1 NEK1 NEK10 NELL1 NELL2 NFATC2 NFATC3 NFKBIE NFRKB NHSL2 NIN NINJ1 NIPAL1 NIPSNAP3B NIT2 NKAIN2 NKAIN3 NMD3 NOP53 NOX3 NPAS3 NPL NPVF NQO2 NR6A1 NRCAM NRG4 NRK NRXN3 NSD1 NT5C3A NTAN1 NTN1 NUBPL NUDCD1 NUGGC NUP188 OCA2 OGDH ONECUT2 OPLAH OPN1SW OPRK1 OR11A1 OR13J1 OR7A10 OSBPL1A P4HA2 PACS1 PADI2 PAH PAIP2 PAK5 PANK1 PANX1 PAOX PAPSS2 PARD3 PBRM1 PCCA PCDH15 PCDH17 PCED1A PCGF3 PCNX4 PCYOX1 PDE1A PDE3A PDE4D PDE6B PDGFD PDP1 PDSS2 PDXDC1 PDZD2 PDZRN4 PECR PEMT PER3 PGBD5 PHACTR1 PHACTR3 PHF12 PHF21A PHGDH PHYHD1 PIGF PIP4K2A PITRM1 PKD1L2 PKD2L1 PKIB PKNOX1 PKP2 PLA2G15 PLCB4 PLCG2 PLCL1 PLD1 PM20D2 PMAIP1 PNPLA3 POC1A POLN PON1 PPARGC1A PPDPF PPDPFL PPID PPM1E PPME1 PPP2R2B PPP2R2D PPP3CA PRAG1 PRICKLE1 PRICKLE3 PRKAA2 PRKAG2 PRKCE PRKX PRODH2 PRR5 PRSS2 PRSS36 PSKH2 PSMD1 PSPH PSRC1 PTCHD4 PTER PTK2 PTPRC PTPRD PTPRN2 PTPRR PTRH1 PUDP PWP1 PXDNL PXK PYCR3 PYROXD2 RAB3GAP1 RABGAP1L RAD51B RAP1A RAPGEF2 RAPGEF5 RASSF5 RBFOX1 RBFOX3 RBPJL RCL1 REG4 RELN RERGL RFLNA RFPL2 RFX3 RHOH RIMBP2 RMDN1 RNASE6 RNF13 RNF212B RNPEP ROBO2 ROPN1 ROR1 RPA1 RPGRIP1 RPL4 RPS19BP1 RPS6KC1 RRN3 RTN1 RUSC2 SARDH SASH1 SAT2 SCAF4 SCAI SCARB1 SCARF1 SCFD2 SCO2 SCUBE2 SDK2 SEMA3C SEMA6D SENP6 SERPINA1 SERPINA7 SERPINB7 SESN1 SEZ6L2 SFXN2 SGCD SGCZ SGF29 SH2B3 SH3GL2 SIGLEC10 SIM1 SIPA1L1 SKI SLC10A2 SLC13A1 SLC13A3 SLC13A5 SLC16A10 SLC16A3 SLC16A9 SLC17A1 SLC17A3 SLC18A2 SLC1A3 SLC1A4 SLC22A1 SLC22A10 SLC22A16 SLC22A2 SLC22A24 SLC22A4 SLC22A5 SLC23A1 SLC25A21 SLC25A45 SLC28A1 SLC29A1 SLC2A13 SLC2A9 SLC30A10 SLC35F1 SLC36A2 SLC43A2 SLC4A10 SLC51A SLC52A1 SLC5A10 SLC6A12 SLC6A13 SLC6A2 SLC6A20 SLC7A11 SLC7A5 SLC7A6 SLC7A6OS SLC7A9 SLC8A1 SLCO1B1 SLIT1 SLIT2 SLMAP SMAP1 SMARCA4 SMG7 SMLR1 SMYD1 SMYD3 SNRPD3 SNTG2 SNX13 SNX17 SNX29 SORBS2 SORCS1 SORCS2 SP140L SPAG16 SPATC1 SPIDR SPRYD4 SPTLC3 SRGAP1 SRP72 SSBP2 STAMBP STAT5B STK3 SUGCT SULT1A1 SULT2A1 SUSD2 SVOP SYBU SYN3 SYNE1 SYNJ2 SYNPO2 SYT4 SYTL3 TAB1 TAF15 TANGO6 TBATA TBC1D13 TBC1D15 TBC1D16 TBC1D30 TBC1D5 TBX15 TCF7L1 TCN2 TDG TEKT1 TENM2 TENM3 TENM4 TESK2 TEX11 THEM4 THEMIS THSD4 THSD7A THSD7B TIPRL TKT TLE5 TLL1 TM6SF2 TMC4 TMC6 TMEM108 TMEM117 TMEM132D TMEM178B TMEM229B TMEM258 TMEM268 TMEM86B TMEM87B TMPRSS11E TMPRSS15 TNFRSF10D TNFRSF21 TNRC18 TNS3 TP63 TPK1 TPP2 TPRX2 TRABD2B TREH TRIM58 TRIO TRIP11 TRPC6 TSPAN18 TTC12 TTC29 TUNAR TXNDC16 UBASH3B UBLCP1 UGGT1 UGP2 UGT1A6 UGT1A9 UGT2B15 UGT3A1 UMPS UNC119B UNC13A UNC13C UNC5C UNC80 UNC93A UPB1 UPP1 USP32 UST VAV3 VDAC2 VNN1 VPS13C VSIG10 VSX2 VWA3B WDFY4 WDR25 WDR86 WNK1 WTIP WWOX XKR4 XPC XPNPEP2 YES1 ZBTB20 ZBTB46 ZBTB5 ZC3H12B ZDHHC20 ZDHHC9 ZFAT ZFR2 ZNF274 ZNF346 ZNF385D ZNF423 ZNF525 ZNF600 ZNF618 ZNF641 ZNF74 ZNF787 ZNF789 ZNG1A ZPR1

Column: 41467_2023_38800_MOESM4_ESM.xlsx-Supplementary_Data_6-Unnamed_3
Caption: participants from FHS, Women’s Health Initiative [WHI], Jackson Heart Study [JHS], FENLAND, TwinsUK, including **2**  Supplementary Data 2-14
Genes (41): ACADS ACOT2 AGXT2 APOE CDA CPS1 CPT2 DCXR DOCK7 ELL ETFDH FADS2 GCKR HDAC10 HDAC6 KMO MZB1 NFKBIE P4HA2 PANK1 PEMT PKD2L1 PNPLA3 RMDN1 SFXN2 SLC13A3 SLC13A5 SLC16A9 SLC17A1 SLC22A1 SLC22A16 SLC22A4 SLC25A45 SLC28A1 SLC29A1 SLC52A1 SLCO1B1 SULT2A1 TMEM229B UPP1 ZPR1

Column: 41467_2023_38800_MOESM4_ESM.xlsx-Supplementary_Data_7-Unnamed_7
Caption: participants from FHS, Women’s Health Initiative [WHI], Jackson Heart Study [JHS], FENLAND, TwinsUK, including **2**  Supplementary Data 2-14
Genes (28): ADAMTSL1 ATP8A1 AZIN1 CDA DAB2 DOCK8 EXOC4 GABRG3 HEATR1 JAKMIP1 KCNIP4 KIF21B KIF26B MLXIPL MZB1 NBAS NRG4 NSD1 PCDH15 PDZRN4 PKD2L1 RBFOX3 REG4 SLC13A3 SLC43A2 TENM3 UPP1 ZFR2

Column: 41467_2023_38800_MOESM4_ESM.xlsx-Supplementary_Data_8-Unnamed_3
Caption: participants from FHS, Women’s Health Initiative [WHI], Jackson Heart Study [JHS], FENLAND, TwinsUK, including **2**  Supplementary Data 2-14
Genes (60): ABCC2 ACAD8 ACADM ACADS ACY3 ADA ADGRB3 AFMID AGXT2 ALDH7A1 ALMS1 ALPL AMPD2 BBOX1 BNC1 C11orf65 C2orf78 CNR2 COL12A1 CPT2 CSF1 DEGS1 DMGDH EXOSC4 GCDH GPAA1 HDAC10 HPCA KIF19 KYAT1 LACTB LIPC MCCC2 MIOX NAT8 NLRP12 NRL OPLAH PAH PAOX PCK2 PCSK9 PLEC PPP1R12A PSMD3 SCEL SLC10A1 SLC25A45 SLC36A2 SLC6A12 SLC6A13 SLCO5A1 SPATC1 SUPT3H TMEM235 TSHZ2 TYMP UAP1L1 UNC93A WDR97

Column: 41467_2023_38800_MOESM4_ESM.xlsx-Supplementary_Data_9-Unnamed_3
Caption: participants from FHS, Women’s Health Initiative [WHI], Jackson Heart Study [JHS], FENLAND, TwinsUK, including **2**  Supplementary Data 2-14
Genes (64): ACAD8 ACADS AFMID AHCYL1 ALMS1 ARSB BIRC5 C12orf43 C2orf78 CABP1 CBX5 CSF1 CYC1 CYP3A4 DCPH1 DNAJC21 DUSP11 ELOVL1 EXOSC4 FBXO41 FRMD8 GAR1 GLB1L3 GPAA1 GPR31 HOOK2 JAM3 KIAA0408 KLHL9 MED24 MIOX MLEC NAT8 NCAPD3 NFKBIE OPLAH PAOX PCOLCE PLEC POP5 PPP1CB PSMD3 PTPRF RAB11FIP5 RAD1 RMND1 SCO2 SFXN5 SHARPIN SLC25A45 SLC35B2 SLC6A13 SMYD5 SRSF10 STAMBP TMEM235 TPRKB TTC23L TYMP TYW3 ZNF251 ZNF394 ZNF696 ZNF789

Column: 41467_2023_38800_MOESM4_ESM.xlsx-Supplementary_Data_10-Unnamed_10
Caption: participants from FHS, Women’s Health Initiative [WHI], Jackson Heart Study [JHS], FENLAND, TwinsUK, including **2**  Supplementary Data 2-14
Genes (31): ACADS ACOT1 ACOT2 APOC1 APOE ATG4C BRIX1 CCDC6 CNNM2 CPNE3 CUEDC2 DNAL1 DNMBP ENO3 ETFDH FADS1 GMNN GTF3C2 HUS1 IFT172 ISYNA1 NBPF3 PANK1 PCSK1N SEMA4G SLC22A1 SLC22A5 SRSF9 SSBP4 TMEM229B TOMM40
